Paper: PMC10238484
Source: Rummagene, which extracts columns of genes from supplementary tables. Genes are given as human symbols even where the study used another organism, and not in the table's order.

Column: 12276_2023_986_MOESM1_ESM.pdf-0-Unnamed_0
Caption: Review Board of the Shanghai Jiao Tong University School of Medicine, Renji Hospital (No. KY202**1**)  Supplemental material clean copy
Genes (5): ACSL4 AKT1 GPX4 SLC7A11 TFRC
